Paper: PMC11226874
Gene lists read by software from the paper's tables and supplementary files (Rummagene). Names were converted to human gene symbols, whatever the organism studied; row order is not kept.

Column: noae028_suppl_supplementary_material.docx-1-Primers
Genes (12): ABCG1, ABCC2, RPL27, ABCB1, ABCC1, ABCC4, ABCB11, ABCG2, ABCC5, ABCC6, ABCC3, TBP

Column: noae028_suppl_supplementary_file_2.xlsx-Sheet1-Gene_signatures
Genes (52): EFEMP1, PLA2G5, CCL5, ICAM1, ZFP36, IL6, VEGFC, SIGIRR, RUNX2, IL1B, CAV1, TIMP1, IL10, TGM2, SGK1, ANKRD1, SOD2, FOS, PLAUR, FAS, SOCS3, IL12B, HMOX1, JUN, CCL2, DUSP1, CD40, CAT, NRP1, EREG, TNFSF11, IL18, CD80, TGFB1, FASLG, CCR7, MMP13, PTGES, CD83, TNF, SPP1, VDR, ABCA1, IL27, CD86, BAX, FOSL2, FN1, JUNB, PLAU, AREG, CEBPD

Column: noae028_suppl_supplementary_file_2.xlsx-Sheet1-Unnamed_1
Genes (23): TRPV1, GNAS, SREBF2, HAND2, CCND1, DNMT3A, FASN, IL13, MYH6, NGFR, SOX2, HMGCR, EPO, MAPK11, IL5, TOP2A, LRP6, MUC5B, TBX21, JUND, SLC18A3, PPARGC1A, SOX9
